Paper: PMC9381833
Source: Rummagene, which extracts columns of genes from supplementary tables. Genes are given as human symbols even where the study used another organism, and not in the table's order.

Column: fonc-12-931209.nxml--Genes
Caption: the key gene identified in phylogenetic analyses (EGFR) were inspected in four public cohorts (**Table 2**)  Inspection on the alternation frequency of genes exhibited subtype-specific alternations using four public cohortsLung-BroadLEP (a total of 13)EGFRSLC32A1DISC1AHCTF1PHRF1PLECRYR2SISYNE2RCSD1PTP4A3EZRNAPRTRECQL4
Genes (14): RCSD1 PHRF1 SI RYR2 NAPRT SLC32A1 PTP4A3 RECQL4 EGFR PLEC AHCTF1 SYNE2 EZR DISC1
